Paper: PMC12374927
Source: Rummagene, which extracts columns of genes from supplementary tables. Genes are given as human symbols even where the study used another organism, and not in the table's order.

Column: 12672_2025_3461_MOESM1_ESM.xlsx-Sheet1-Immune_Checkpoint_Genes
Genes (14): CD38, CCL18, TNFRSF4, CCL8, LGALS9, FCRL4, LAG3, PDCD1, CXCL1, CD200, CCL13, CXCL10, KLRD1, CXCL11

Column: 12672_2025_3461_MOESM2_ESM.xlsx-Sheet1-Interacted_Genes
Genes (50): MPST, TYR, FH, TH, TPO, ASNS, LDHAL6A, TST, LDHAL6B, GOT1L1, CDO1, KYAT1, IDH1, GOT2, OGDHL, GLUD2, LAP3, LDHA, ASS1, LDHC, CS, IDH3A, GLUD1, NAGS, CAD, PC, HOGA1, CTH, OGDH, PAH, ASPNAT, TAT, ASRGL1, ADSS2, MIF, NIT2, KYAT3, ASPA, GPT2, DDC, SDHA, MDH2, GPT, ACLY, HPD, ALDH4A1, IL4I1, ADSS1, IDH2, SDHB
